Gene lists read by software from the paper's tables and supplementary files (Rummagene). Names were converted to human gene symbols, whatever the organism studied; row order is not kept.

Genes (7): ATF4 ATF6 DDIT3 EIF2AK3 ERN1 HSPA5 XBP1
Column: RMB2-24-e12629.nxml-TABLE_1-Gene

Paper: PMC11774242
